Paper: PMC6829034
Gene lists read by software from the paper's tables and supplementary files (Rummagene). Names were converted to human gene symbols, whatever the organism studied; row order is not kept.

Column: v1.xml-Table_4-Gene_name
Genes (10): ARNT, BCHE, FLT4, HIF1A, LPL, PDGFD, SIRT1, SREBF1, VEGFA, VNN1

Column: v1.xml-Table_5-Gene_name
Genes (11): ARC, DPYD, FMR1, FYN, KL, LAMA2, NRXN1, SETD1A, TAF13, TRRAP, VPS39
